Paper: PMC10684125 (part 2 of 2)
Gene lists read by software from the paper's tables and supplementary files (Rummagene). Names were converted to human gene symbols, whatever the organism studied; row order is not kept.

Column: cm9-136-2712-s001.xlsx-Sheet1-LITAF
Genes (39): ERBB2 PITX2 MEF2D VCAM1 HMGCS1 GJA1 ALDOA EIF4G2 MAP4K2 VDAC3 SASS6 IFT88 MMP14 ADORA2B RPS6KA3 PUS1 GAA TKFC PNP BCL2 SLCO1A2 IDI1 CADM1 CAPN5 CEBPG LMNB1 CD44 ICAM1 PIK3CA CTSF PLOD2 SDHB MAPK1 TLR8 CELSR2 MXI1 HMOX1 IL4R CCND1

Column: cm9-136-2712-s001.xlsx-Sheet1-TNFAIP6
Genes (39): PRSS23 KPNB1 IER5 LSR PTEN CYB5B IGF1 TSC22D1 CMTR1 P2RX7 PCOLCE SERPINA6 CD151 NCK1 IER3 SDHC KIF22 NPTXR ITGAV HBB ALDH1A1 BAG3 ID2 GRK5 XPOT KLK7 TMPRSS6 MDH1 SDC4 LATS1 IL7 UGP2 ADA SMTN CD274 GOSR2 CSRP1 TKTL1 CCL4

Column: cm9-136-2712-s001.xlsx-Sheet1-CD44
Genes (39): SHMT2 STBD1 RPS6KA3 TMEM100 ATP5MC2 PDLIM5 TAX1BP3 UNG NME3 EIF2S3 BCL2L10 OLFM1 CXCL11 KDELR3 SLC11A2 CD1D GREM1 CALB2 THNSL2 CIITA NEK2 SLC27A1 JPT1 CACNA2D2 MOSPD1 KLKB1 SSR3 IL2RG MIF SULT1B1 CD47 DUSP1 CDKN1A OPHN1 CLN8 GZMB CPM NCS1 SRM

Column: cm9-136-2712-s001.xlsx-Sheet1-INHBA
Genes (39): GCDH LBR STAM GAA CEBPB NAMPT CNP PFN1 DCPS GABARAPL1 RAPGEFL1 MSRB2 IER3 NANP CNTN1 TMEM50A WASL VLDLR PLAUR RDH11 TSC22D1 GTF3C5 TXNRD1 SELL CD2 ITGB1 CSF1 STAM2 BCKDHA LPAR6 CA2 RCE1 IMMT SMC1A CCL7 CHRNG SLC25A37 NR1I2 UBA2

Column: cm9-136-2712-s001.xlsx-Sheet1-PLAU
Genes (39): TMBIM6 ASCL1 C3 TPD52L1 ZNF292 LTB TSPAN4 ABCA1 GRINA GC CAV1 TFPI2 FASLG MDH2 CCNE1 CTBP1 RGS16 GCH1 AMACR MOV10 PKLR GPD2 NR4A2 SELP KPNB1 ADAMTS1 P2RY2 G6PD COL5A3 H1-6 CALM1 GADD45G ASB13 SLC30A1 NT5C HUS1 MAP3K11 IL11 CNOT2

Column: cm9-136-2712-s001.xlsx-Sheet1-MYC
Genes (39): NOD1 NCOA4 DOCK9 CDCA3 CD40LG CBX8 ABCB6 HSPB2 SOS1 ABCA1 IGFBP1 AK1 STAB1 VCAN BID KIF20B ABCA4 COL11A1 ACOX2 STC2 CD36 SLC25A3 HRAS SNAP23 GMCL1 SHC1 CASP8 IL17RB MMP3 ALDH3A1 PSMA7 LEP TIPARP MMP2 HYCC2 NHERF1 HSD11B2 RHOB GPR18

Column: cm9-136-2712-s001.xlsx-Sheet1-TNFRSF9
Genes (38): DAPP1 SGCA HTRA1 ATP6V1D TOP1 SLC6A8 ABL1 CISH SLC35B2 ADCY6 ABCA3 RAB1A AKAP12 FFAR2 CDH8 PTH1R TXNIP ASF1B SCN1B VDAC2 TTR SPCS3 CDC42BPA MEP1A MTNR1A TRA2B CD36 SOD1 KYNU KRT13 IL2RA POLG2 FPR1 PLAUR SLC22A5 TPST1 CES1 GTF2H1

Column: cm9-136-2712-s001.xlsx-Sheet1-SGK1
Genes (37): RFC4 GP1BA SCD GLA VDAC2 EBP ELOVL6 CAVIN3 SHMT2 BDKRB2 HELZ2 RASGRP1 TFRC UBE2D3 ERCC3 IL6ST TIAM1 H2AX GP2 ZFP36L1 POLA2 SLC23A1 ODC1 PTBP2 HCLS1 COX5A ATP1A3 FGF2 PROK2 FRK TAP1 CDK13 PDS5B PDHB SLC25A28 NLRP3 PGM2

Column: cm9-136-2712-s001.xlsx-Sheet1-TNIP1
Genes (38): NUDT12 IGF1R USP14 ATXN1 CD207 CCND3 SNTB1 HYAL2 CAB39 GYS1 ATP6V1B1 DBF4 TIMELESS NAP1L2 LTC4S GNAI3 PTGES CCN5 PTK2B SLC1A4 KIF1B TDO2 TMEM176B APRT SELL SRSF1 SFMBT1 PA2G4 RCL1 PSME2 SDC1 PNO1 APOA1 EPB41L2 DHRS2 ACADM COX7A1 PLAT

Column: cm9-136-2712-s001.xlsx-Sheet1-NAMPT
Genes (38): GADD45A PRKAR2A PTCH1 STX12 AQP3 CDK6 TRAFD1 CCR8 TACR1 AKAP12 WRAP73 ERCC8 GSTT2 AP2M1 FOSB TOP1 STIL ABCA1 LCP2 COL4A2 COX7A2L PIK3R3 EIF3A HELLS PERP TKTL1 IFNGR1 MYL9 SERPING1 SERPINA1 RPS14 SULT2B1 PCBP1 ITSN1 LARGE1 ADORA2B FASN SPARCL1

Column: cm9-136-2712-s001.xlsx-Sheet1-FOSL2
Genes (38): KCNK15 ACTR3 PLG PLXNB2 APP SPEG SIT1 CRABP2 MEST CCL5 RMDN3 TTK NOCT NPM1 OPN3 BATF2 SHROOM1 NBN SLC7A1 MGAT1 GP1BA PAOX MAP3K7 TF EPOR ABL1 IMPDH2 TGFA ENO3 ADRM1 RAP2B PLAT BHLHE40 HNRNPA1 CD63 TIMM17A UBE2S ZBTB16

Column: cm9-136-2712-s001.xlsx-Sheet1-PNRC1
Genes (38): CTF1 RIPK2 H1-0 POLB CHST2 DTYMK NCK2 PRKAG1 IFNAR2 PRKN NKX2-5 SCG3 CD81 COQ8A SLC67A1 CRABP1 S100A4 ATP6V1E1 CDKN1A DMC1 PEF1 RNF31 MTCH2 LRRC15 TNRC6B COL3A1 KIF2A KRT13 TGIF2 TOM1L1 PRKDC HMOX1 ADRA1B CNOT6 PSME1 CCNA2 LDLR BRCA1

Column: cm9-136-2712-s001.xlsx-Sheet1-ID2
Genes (38): SLC2A3 DIO2 TOP2A PPIA SDCBP GNG12 CCRL2 ACSL6 RAN HDAC9 CYBB SPINT2 ROCK1 RRAGD HSD17B14 PPARA SOD2 DLGAP5 CPA2 NCAPH FOXC1 PPAT SYK TNFRSF11B NDUFA3 MAFF KCNMA1 CSNK2B CDC27 PHKA2 SSPN HSPB8 GNB4 SOWAHC ANO1 COL15A1 PLXNB2 CKS1B

Column: cm9-136-2712-s001.xlsx-Sheet1-CD69
Genes (38): BARD1 GAPVD1 TIMP1 PRKAA2 BCR STMN1 HEXIM1 SIRT2 CADM2 EMP1 KCNH2 CD59 IL36R ZFP36 CARTPT ARFGAP3 VAPA NCAPH2 SYNE1 NUB1 TRIM25 FURIN USP1 SLC25A6 ALDH3A1 RBP1 PEBP1 LCK PSEN1 EIF3J SF3A3 SCGB1A1 MEFV UBE2D3 PSAT1 SLC1A5 ELF3 UGDH

Column: cm9-136-2712-s001.xlsx-Sheet1-IL7R
Genes (38): COMP LAP3 REEP1 MRPL23 MGST3 OLR1 DCN ATF5 CCNA1 ERCC1 TRAT1 GALE RANBP9 CXCL10 ELOVL5 OGFR RAB9A SPAG5 PROCR GSR SLC23A2 HBEGF ATF1 CMPK1 EGFR IDH3G ALOX15B BPHL CDKN1C DAD1 CHRM4 ORC2 EIF4G1 CLIC3 IGF1R ACTA2 CCND1 AGRN

Column: cm9-136-2712-s001.xlsx-Sheet1-EFNA1
Genes (38): SPHK1 XRCC6 MET HTR7 SLC38A3 PSEN2 CACYBP PREP PEX11A SLC30A10 SLC2A1 TOPBP1 EDN2 HTRA1 ATG10 POLD3 YWHAZ REEP6 MYO1C SCARF1 CAPN3 CTSC EFEMP2 KLK11 UPF3B ATXN1 PSMA2 CX3CL1 CDC45 MVB12A ODC1 ACADVL PSMA3 CELF2 CCL22 EPB41L2 ABHD6 DLG4

Column: cm9-136-2712-s001.xlsx-Sheet1-PHLDA2
Genes (37): PIN1 GCLM ELF1 GUK1 MAFF CA6 NDUFA5 DUT MYH10 APBB1 PABPC1 CXCL2 XDH SOD2 MYL12A SLC30A5 ETFA MATN2 NOL8 IL1R2 LCT EBI3 YRDC SYNCRIP PLAC1 PODXL MSRB1 SIRT2 KLK8 SCG5 MTA1 IDS EDEM1 ODC1 RNF213 CAT SEPTIN9

Column: cm9-136-2712-s001.xlsx-Sheet1-PFKFB3
Genes (36): UBE2I HDAC2 NFKBIA FYB1 TACC3 DMP1 TNFRSF1A PPARD LTA4H MTREX HDAC9 PELI1 BMF PCOLCE2 SGCD CYP39A1 DEF6 DLD SYT11 NEDD4 BCAM CDKN1A EFEMP1 LRP1 IRS2 TP53 KATNA1 FABP6 KLHDC3 ABHD2 XPO1 NEFH KLF4 FZD4 TIMM9 ATP6V1D

Column: cm9-136-2712-s001.xlsx-Sheet1-CCL5
Genes (36): TTC39B KCNQ2 SORBS1 SERPINE2 LCK KIF5B EREG PRPF3 SCARB1 ABCB9 HCCS LSM2 CFB CDSN TES IL1B ZFPM2 ADRM1 PF4 KIF18B SRI HBZ BAG1 MAP7 PEG3 POLR3K TUBD1 LAMC1 ELOVL5 SFPQ RXRG IDH3A RORA DRAM2 PTPN21 SP1

Column: cm9-136-2712-s001.xlsx-Sheet1-YRDC
Genes (36): JAG2 CACNA1B TIMM8B CYP4F2 SLC30A3 DCXR CPQ CD86 DUSP1 EPHX1 AR RPS6KA3 LYN CELSR1 DCP1A TIMP1 TM7SF2 BUB1 SEC61A1 MAPK13 VBP1 TMPO KRT18 MGST3 DNAJB1 AKT1 SLC7A2 VIPR1 CDC25B ACKR1 TPX2 B4GALT1 GPC1 PHF3 SEMA3B ANXA4

Column: cm9-136-2712-s001.xlsx-Sheet1-IFNGR2
Genes (36): RPS19 BMP6 CCP110 PML ATP6AP1 DLST TNNT2 ABI3BP SEMA3C FGF2 EFNA3 CCL17 TGFB2 SCAF8 SEPTIN4 AP2S1 MYL12B SRSF1 PSMD9 MIF ACTN2 PSMA6 TXNIP POLA2 PA2G4 IFIT1 NGF KIF3C RETSAT CCND1 ATP1B3 MMP15 CHST2 PSMA3 BATF PLAAT3

Column: cm9-136-2712-s001.xlsx-Sheet1-SQSTM1
Genes (35): VPS4B P4HA1 ISCA1 SIRT6 SERPINA6 LIF CNBP BRCA2 SHROOM2 TLR3 GINS3 TIMM13 VAV2 ITGB2 PGS1 CYFIP2 HLA-DQA1 RABIF DRAM1 PSMC3 IMP3 ITIH3 FUCA1 PPP1R3C FEN1 FMO1 SFN RELA CXCR4 SLC7A5 JAK2 FKBP1B RAC2 RETN LHX9

Column: cm9-136-2712-s001.xlsx-Sheet1-BTG3
Genes (35): ACACA TST APOC1 CDK2 CEL NPY5R STOM PDZK1IP1 UQCRQ LIPE NOLC1 FBN1 PIAS3 CFB GPR65 CTCF AOC3 ABCA3 SLIT3 DPYSL4 TUBGCP6 SPCS1 KDELR3 RPL18 EGF HRG WEE1 TEAD4 MPPED2 APLNR GCH1 PINK1 ZNF707 KRT1 AK4

Column: cm9-136-2712-s001.xlsx-Sheet1-GADD45B
Genes (35): CASQ1 OSMR H4C3 BTC ABCB7 SIGMAR1 KDELR3 PNP UROD RARA LAMA1 NUDT9 SMAD2 DNAJA4 MSH5 TALDO1 EFHC1 SLBP ESR2 SULT2B1 TARDBP SLC1A4 WARS1 TIAM1 PRKCD KNL1 SLC1A5 ESYT1 CEBPA TSN C8G GCLC DSC1 SPTAN1 ACVR2A

Column: cm9-136-2712-s001.xlsx-Sheet1-KYNU
Genes (34): CD34 TEX15 PMEPA1 PALLD TOMM40 CD14 ESR1 CCL7 IDH2 DTNA CHEK2 APOC2 KIF13B IGF2R PAK4 NOLC1 DPYSL4 PDE6G IL10RA ITGAM VDAC1 CPT1A GHITM ICAM4 GCH1 CLDN7 KLF5 CCNA1 KMT5A IFNGR2 PPP1R15A CDK1 VEGFA NRP1

Column: cm9-136-2712-s001.xlsx-Sheet1-G0S2
Genes (33): CLPS MOCOS ARFIP2 KMT5A PSEN1 SKIC3 MXD1 ATP5MG GSPT1 IDI1 VLDLR SPC25 PMM1 CD69 ICAM4 TYMS DGKH SLC38A1 MRPS31 SERPINB2 PTPN6 BTG2 SHE MYOF STIL PTPRR PDLIM7 CCR2 ADORA2B SLC6A6 DNAJC15 COL8A2 CKAP4

Column: cm9-136-2712-s001.xlsx-Sheet1-BTG1
Genes (33): HNRNPA2B1 FBN2 KNTC1 RBBP8 RAPGEF3 TRA2B SPPL2A MSN PEA15 CCL20 TRAFD1 GPR183 AK1 CD44 PARP2 BARD1 BCAP31 UBE2L6 CEBPG CH25H MICB PPIA TDO2 ENTPD7 TUBB2A LTF CCR4 EREG ADD1 PHB2 GADD45A CCN1 HS3ST1

Column: cm9-136-2712-s001.xlsx-Sheet1-MCL1
Genes (33): FTCD CLSTN3 TAGLN ATP2B1 MMP9 CPN1 OLFML3 OSGIN1 DDB1 ETF1 AGL MAPK11 IGFBP2 ADD3 MIF FUS MAFF TNNI3 DCTPP1 DNAJC3 CD44 MT2A CAVIN1 ABCA5 DAB2 ZFP36 TARS1 ARG1 HOOK3 VEGFB DECR1 MYBL2 IL4R

Column: cm9-136-2712-s001.xlsx-Sheet1-VEGFA
Genes (33): SUCLG2 PFN2 SUCLA2 ADD2 NFX1 SUN2 NR3C1 ITGA2 CYP11B2 RIT1 PNPT1 ME1 P2RX4 SOX9 CAV1 EGFR RPL6 KCNIP2 TROAP RETN CASP2 ATP2A2 SULT2B1 ANKRA2 EXOSC10 SMC3 GFRA1 TNFRSF1B ACTC1 UROD MAGI2 PCSK1N PFKL

Column: cm9-136-2712-s001.xlsx-Sheet1-MAP2K3
Genes (33): RAD52 RAC1 COQ3 CPOX DDT KLF6 IL16 BEST1 TOMM70 MEF2A ANXA4 GATA1 PARP2 RNASEH2A TENT4A CLDN16 GOT2 BMP2K DHX58 HBEGF CTH MID1IP1 KLF4 PCLO DDIT4 FARP1 SOAT2 TRAF1 SDC4 EEF2 NBL1 IDE CCNF

Column: cm9-136-2712-s001.xlsx-Sheet1-CDKN1A
Genes (32): COL1A1 ACKR5 PTGES3 KLF6 SMS DOCK10 IDUA ANKRD2 CRB3 DEK TFCP2L1 CFP ADCY6 SVIL SLC37A4 GPC3 CD44 HSD11B2 NABP1 DLG1 BTG3 DPP4 CUL3 PLCB2 EXOC2 GPC4 BPGM MMD RAD51C FABP1 DLAT BTG1

Column: cm9-136-2712-s001.xlsx-Sheet1-CCN1
Genes (33): GADD45B BMP2 CCN1 ACP2 TGM2 RAD17 SH2B3 ARL4A CBR3 PSMA1 FLNA ITGA2 ITGB4 CYP4B1 SCN1B CASP8 WDR1 HR ALDOA ATP6V1H DLG4 AKT2 ARL6IP1 SCHIP1 NR0B2 CASP6 PDCD1LG2 CLCN3 WAS PAIP1 MAPK14 COQ8A CENPM

Column: cm9-136-2712-s001.xlsx-Sheet1-TANK
Genes (32): DEPTOR CHRNA5 DGUOK BTG2 ARHGAP10 PSMC6 ABCD2 DDAH1 H2BC3 TRIB3 HNF1A TNFAIP3 BANF1 NTHL1 GLCE HOPX E2F2 NDUFB2 ITGAL HOMER2 LAMA2 H2BC12 IFI30 PPM1B ITGA10 CXCL8 RABIF HMGB2 THBS1 ACVR1B RAD51C TLE4

Column: cm9-136-2712-s001.xlsx-Sheet1-IFIT2
Genes (31): CBX5 ARAF HPN BAIAP2 CDC42BPA HOXD11 ACE CTPS1 PLPPR4 PDGFRB CA12 UFM1 FGF22 FDX1 FYN SRC NPTX2 HAGH GPR83 CYP26B1 GLIPR1 DENND2B POLL CIDEA INHBB MYC KLRD1 G6PC1 COPB2 CCL2 BTG3

Column: cm9-136-2712-s001.xlsx-Sheet1-IL18
Genes (31): RARS1 HPCAL4 PDGFB ANPEP DDC HSPE1 FGL2 ARHGEF6 H1-0 DSC2 TRIB1 HEXA GAL ARHGEF12 ATP6V1C1 SIRT1 VAMP8 AMD1 ATRX ITGA6 IDI1 TFCP2L1 SMAD5 CCNG1 PAPSS2 RFC1 CAVIN1 HADHA SEMA4D KDM7A IFRD1

Column: cm9-136-2712-s001.xlsx-Sheet1-TUBB2A
Genes (31): HS6ST2 HTR5A ETFB ACOX3 CD48 STC1 BGN AQP3 CASP7 MPG ATP6V1C1 KLF6 COL4A1 F2RL1 ACTG1 TGFBR3 POLD2 AADAT KALRN CD46 MARCKS FAM120A NCAM1 TLR2 CBX1 SLC1A1 P3H1 OPTN OXT VWA5A SH2B2

Column: cm9-136-2712-s001.xlsx-Sheet1-IRF1
Genes (31): ANXA10 KCND1 IMMT SECTM1 PECAM1 DLC1 TALDO1 CD48 RAP1GAP PRDM4 REEP6 SAR1B BAG1 SYNGR2 DRC1 MVD EBP MAOB PLCL1 CCND2 ABAT PPP1R15A CDK1 NMT1 DSCC1 TGFBR2 CHMP1A NIN DUT PPM1G VEGFC

Column: cm9-136-2712-s001.xlsx-Sheet1-FOS
Genes (31): IL2RG CTNS NF2 SELP DHRS7 PCM1 DKC1 IL15RA FRK MMP7 HSPH1 PSMC6 TXNIP ILF3 GNAI3 MACROH2A2 CXCR6 NHERF4 FBLN1 TSPAN13 PTGFR CTSD PLOD1 JAK2 PICK1 POLA1 NDUFB4 HNRNPD NUP58 MMP14 PGM2

Column: cm9-136-2712-s001.xlsx-Sheet1-OLR1
Genes (31): CLVS1 ANKH ADAM9 ADH5 ATP2C1 SLC1A2 AGO4 TYRO3 SGCD UQCR10 CD40 YTHDC1 APEX1 C9 AFF1 SDC2 SERBP1 SLC16A1 DUSP6 DEPDC1 ETS1 PTPRE MTMR10 COL15A1 RALBP1 FDXR NRIP2 PIM1 COL6A3 NFE2L1 GLIPR2

Column: cm9-136-2712-s001.xlsx-Sheet1-RHOB
Genes (31): ARHGEF9 CRP ITK CPB2 SMPDL3A CRAT RRM2 PRDX5 PLOD1 RGS11 NSDHL ELL2 PCDH1 HINT1 PPP2CB CCNT1 GMPPB NMT1 HMOX1 ETFDH TRAFD1 GP1BA CNIH2 KLK10 CSTF2 EZR RHOT2 RALA AFF1 CFH DCK

Column: cm9-136-2712-s001.xlsx-Sheet1-AREG
Genes (31): RPN1 PRDX4 S100A13 IRF2 DHCR24 MATN3 TFAP2C NCR1 TGFB1 ABCC2 CYLD HLA-DRB1 GPX4 NFKB1 DMPK ADIPOR2 LAT2 ALOX15B CPEB3 SLIT2 SSH2 PAXIP1 SLC2A1 NAGK COQ5 CDKN2C P2RY2 GRM8 PLSCR1 TAPBP ZWINT

Column: cm9-136-2712-s001.xlsx-Sheet1-NINJ1
Genes (31): ETS2 MAP4K1 GBP6 STRBP MYL9 BTG1 GSTM1 CDKN1B ERO1A LAMA4 FURIN PIGQ ACSL4 TG FYN CDK1 RGS16 VDR BLVRB KRT31 NSDHL MGLL EIF4E BCAM CFD MYH11 ATRX PDHX IGSF1 PSMC4 MYC

Column: cm9-136-2712-s001.xlsx-Sheet1-ZBTB10
Genes (31): CISH TK2 BRS3 SGCE SLC6A8 MFN2 FMO1 SLAMF1 PTPRJ ELP1 AGPAT3 RELN CCL19 NPC1 LIG3 ODC1 TCF19 ACSS1 LCP2 MYH9 DCT ADCYAP1 RARS1 KLF3 FBLN5 HPRT1 SERPINB6 CTH JAK2 GSR RAB3GAP1

Column: cm9-136-2712-s001.xlsx-Sheet1-PLPP3
Genes (31): ASNS GLA CALU CSTF3 PDLIM5 NUDT11 HLA-G KCNN4 SLC16A3 USP1 GNAI1 TKTL1 LEFTY2 PSMB10 FARP1 LCK PSME3 PLA2G4A BGN RAD1 NUP50 AIFM1 CASP6 BAZ2A CDC6 ENO3 WWP1 ALOX15 TNFSF11 IGF1 EPB41

Column: cm9-136-2712-s001.xlsx-Sheet1-KLF4
Genes (31): TMEM176A NUPR1 ADD3 MT2A FARP1 PRCP SYNPO MT1E GTF2H5 DDX21 PIK3CB ANG CKB MAPK14 GPX4 CFP PRRX1 IDH3A BCL2L1 SLC7A5 RPL39 MEP1B FSHB BPHL LAMP2 RPL22 ACAA2 LBR GLRX IDH3G HIF1A

Column: cm9-136-2712-s001.xlsx-Sheet1-CXCL11
Genes (31): AMFR RBL1 C1QA NLGN2 HPRT1 LIFR TNFRSF12A IDUA KCNH2 TMEM9B RHOF USP8 AHR GNA15 HNRNPA3 SRD5A3 FST PDLIM3 SRI TCN2 IL1R1 RIPK1 NBN MAP4K1 EIF3J SCG3 ATP7A ETFB LRRC8C LGALS1 POLR3G

Column: cm9-136-2712-s001.xlsx-Sheet1-SAT1
Genes (31): CCNE1 CDKN2AIP FMOD DHRS2 GFI1 COX11 NCBP1 METAP1 MINDY1 BOLA2 NMI INPP4B MGMT RHOG NUMA1 GPX3 ACACA HMGCS2 PREB YWHAH PTTG1 ECT2 MT2A PTGS2 SDC3 EZH1 ABCE1 ENTPD5 KLRK1 COL2A1 TNNI3

Column: cm9-136-2712-s001.xlsx-Sheet1-CSF1
Genes (31): PPT1 TNFRSF1A ELOVL3 IGFBP5 POM121 IL33 RAD54L RHOG RPLP0 L3MBTL4 CTSB ECHS1 GTF3C5 CASP3 QDPR PTGER3 HDLBP ALDOA SDC3 FOS UPP1 CD8B ISCU NXT1 PVALB EPB41 MAOA ID2 PARVA GPX4 UBR7

Column: cm9-136-2712-s001.xlsx-Sheet1-GPR183
Genes (30): KRT8 TCHH PTP4A3 GEM TIPARP POLE4 MPC2 ZNF365 PLEK S100A9 TFF2 COL5A1 PSMB2 RAPGEF6 IL12RB2 CRAT ITGB3 MCM2 F2 MAFB IGFBP4 LAMP2 ATG4A TPBG GPHN SH3BGRL2 ABCE1 EFNA5 PMPCA ACSM3

Column: cm9-136-2712-s001.xlsx-Sheet1-PMEPA1
Genes (31): KIF22 ITGB1 SSTR4 LTC4S PSMD12 ELF4 LCP1 CLDN9 DMRT1 SLC37A1 PKP1 CYB5B PRP4K EIF1AX CDA APOC3 SNX9 ATP6V0B PIM1 PLAUR PFKFB3 SLC29A1 TUBG1 TDRD7 ADAMTS5 PYCR1 EPHA2 NPFFR2 IL6 BDNF MFHAS1

Column: cm9-136-2712-s001.xlsx-Sheet1-PTPRE
Genes (30): AMH UCK2 MYL4 PLEC COPZ2 SLC25A5 P2RY1 D2HGDH TFF3 HSPB8 IFNAR1 YWHAE LY86 B4GALT1 ANXA2 GAD1 PCGF5 CSAD SC5D NGF HIF1A CXCL1 JUN CTCF MYLK ID1 SLC24A3 HSPA13 ALYREF GPX4

Column: cm9-136-2712-s001.xlsx-Sheet1-TLR2
Genes (31): MRPL40 F3 DLST STC1 ICOSLG CANX SSPN VTN FOXC1 EIF4E3 IFITM3 PGAM2 RNF19A CA2 MAPKAPK3 USP11 CNOT9 CFTR TGFB1 ACHE CALCR PDCD1 STAU1 FCGR2B GGH MCM7 ADSL BMP2 EGFR SNAI2 ARID4A

Column: cm9-136-2712-s001.xlsx-Sheet1-ACKR3
Genes (30): TIMP3 ICAM2 GBP2 ID2 RPN1 DDIT3 COX15 CHRNG SFRP1 VAMP8 BTG2 RASGRP1 SQOR ARHGDIA TUBB NPR2 SCN8A YWHAQ SLC7A11 JAM3 GNAI2 KIF20A ESRP2 ICOS SLC16A7 RNASEL SUCLA2 CUL1 SERPINA3 GAL

Column: cm9-136-2712-s001.xlsx-Sheet1-KLF10
Genes (31): MTARC2 TOB1 ATP2B1 CD274 GYS2 EMP1 AURKA ETFDH UPF1 REV3L NTRK3 SDHA PRKCG PFKP HSPA4 PRKCA SMC6 PLOD3 CASP9 CYB5A IP6K1 IGF1R IFITM1 SERTAD3 SLC11A2 VDAC1 PKIA RGS16 ALCAM ACOX2 KCNE2

Column: cm9-136-2712-s001.xlsx-Sheet1-MARCKS
Genes (29): CAV1 FBXO5 CD38 XPNPEP1 EDF1 DLD FDFT1 FHL2 ALAS1 NBL1 KCNJ2 MFSD6 CDH15 NIBAN1 DR1 CTSS ADIPOR1 SMARCC1 SLC37A4 HOXB1 ZW10 IL6 HRG RPS9 PPT1 NAV2 HNF4A LTB IRAK1

Column: cm9-136-2712-s001.xlsx-Sheet1-LAMB3
Genes (30): ZBP1 KLHDC8A OSTC HDAC5 PLSCR1 ASNS SFN KIT DNAJC1 ITIH5 SNRPD2 SHC1 FGF18 APLP1 PA2G4 ENPP1 LHPP USP12 MTIF2 CXCR4 NUSAP1 DNM1L ABCC5 MNAT1 S100A1 GSDME LY6E TYR SLC25A4 TBK1

Column: cm9-136-2712-s001.xlsx-Sheet1-CEBPB
Genes (29): ANXA1 OPN3 BANK1 EFNA3 SMC2 HNRNPU TMED2 CD302 IL33R CPE DCUN1D1 APBB2 ATP6AP1 GZMA CPT1A TPSAB1 IRF7 FBLN2 SDHC IL18R1 PXN CNTFR GLUL SSRP1 UPP1 SEC11A GNB2 FKBP4 MPZL2

Column: cm9-136-2712-s001.xlsx-Sheet1-TRIP10
Genes (29): CLU MSX1 STX3 HDDC2 CYP4A22 NASP IL10 ARF4 AARS1 MYO1C CP CD55 BCAR1 PIK3CD ALDH1L1 WNK4 RBM14 GFUS TOP2A TOR1B IL5 SLC25A20 STIP1 BCAT1 SPARCL1 ABHD2 ATL2 CD81 NAP1L1

Column: cm9-136-2712-s001.xlsx-Sheet1-F2RL1
Genes (29): NPHS1 ANP32E RPA2 MTRR GABARAPL1 IFNGR1 KLF7 EIF5 ACSL1 RAE1 CD2AP FGFR3 RBCK1 AURKA NFASC HSPA5 GPAT4 ABCB1 ISG20 CBR1 AR CD96 PTX3 DCAF10 PSMB5 DLC1 PSMD3 LIF KCNA3

Column: cm9-136-2712-s001.xlsx-Sheet1-KLF9
Genes (29): SCGB1A1 COL1A1 SQLE B3GNT3 USH1C FZD8 RRM1 GNB2 PIK3R3 HMGB3 SLC39A6 CCN2 PSMD13 SGK1 COX17 AKAP13 SLC20A1 LPCAT3 CSK PDE4B RPL36 MT1E UMPS ENO2 HAS2 AQP7 APOE PLIN2 YPEL5

Column: cm9-136-2712-s001.xlsx-Sheet1-LDLR
Genes (29): FAM162A MRAS SLC12A4 SDC3 JUN CHST3 TKT DCBLD2 HDAC6 DBP HIF1A ORC6 CYP1A1 SYT12 CYB5R3 CSF2RA EIF1B IPO7 ID2 CCDC106 MVP MADD SF3A1 DYRK2 SEC14L1 ISG20 IL18R1 PGM1 GPX3

Column: cm9-136-2712-s001.xlsx-Sheet1-TGIF1
Genes (29): LAMP3 PPP2R5B HAS2 USP15 GALE CCL2 FERMT2 IL7 CDK4 AK3 LSM7 PRKACA CD44 PLK1 TMEM97 AHNAK SIRPA RNF19B PLA2G7 RAD21 UQCRC1 PAX3 BTBD3 TPD52 PRDX6 LDHC TOMM22 CEP131 PDE4DIP

Column: cm9-136-2712-s001.xlsx-Sheet1-RNF19B
Genes (29): BPGM BATF ERH PRKCH VPREB1 LLGL1 LXN ACAT1 PRKCD SLC46A3 POLE CAT GLRX MED24 ARPP19 SLC67A1 CDK5R1 ERP29 RIOK3 GRB7 CDK4 ICOSLG NUDT21 S100A12 BCAP31 VIP AGL DKK1 IL2RG

Column: cm9-136-2712-s001.xlsx-Sheet1-DRAM1
Genes (28): CDKN1A MRPS11 SNAI2 GRB2 STARD3 MAPK13 ERBB3 SIDT2 B4GALNT2 RASAL2 PTGDS OMD ICA1 BCL11B ATG4B NPM1 CD70 COPS5 H2AZ1 RPL14 CENPA TNFRSF8 FLNC CMTR1 RBX1 TSHB STEAP3 DNMBP

Column: cm9-136-2712-s001.xlsx-Sheet1-B4GALT1
Genes (28): PARD6G CACNA1F MPP2 AUTS2 BRMS1L DLAT GAPDHS PHEX DST CANT1 RGS1 PSMB3 IL4R ETF1 NEDD9 PITPNC1 SRSF6 PPARGC1A HOMER1 IL10RA ATP6V0C HOXC10 GABARAPL2 PCNT FOXJ2 FABP5 MARK2 SYNGR2

Column: cm9-136-2712-s001.xlsx-Sheet1-DNAJB4
Genes (28): COL9A1 KRT13 GNGT2 B2M BCL2 CCL11 AKR1B10 PDK4 RPS6KA5 GSK3B BIK SLC6A12 SAT1 PTGR1 GALM EREG TCEA1 CAV3 DHCR24 SLC35D1 SLC31A1 TPM4 MRPL15 ALMS1 GMPR2 MEST CTPS1 IFRD1

Column: cm9-136-2712-s001.xlsx-Sheet1-CSF2
Genes (28): GAD2 PDCD4 NCBP2 DCN TPRKB DCTN4 GCNT2 SQSTM1 JAK1 ADRM1 VEZF1 CYB5A RIOK3 PRELID3B POU2F1 CUL4A KRT15 DOCK4 TIMM10 BHLHE40 NME1 AQP9 KPTN RIPK2 NRXN2 P2RX6 RAD50 NUP205

Column: cm9-136-2712-s001.xlsx-Sheet1-PDE4B
Genes (28): DST GJA1 COX17 CD69 RTN3 EPHB2 TOB1 EOMES RRP8 FLNA LPIN2 PPP1R3C HAX1 EPHA2 GLO1 KCNMB2 PTPRD HAS1 BCL2L2 CYP4F11 SLC7A1 KRT15 LDHA PTPRG MAP3K20 SORD MMP12 TRA2B

Column: cm9-136-2712-s001.xlsx-Sheet1-SNN
Genes (28): IL4I1 CSE1L IL1A SERPINE1 MYD88 PAX4 PHGDH KIFAP3 CHUK KCNK5 MAPK8IP2 LARGE1 CMPK2 PC SLC7A2 ECI1 FBXO4 FEZ1 NDUFAB1 SLC30A3 GPR65 FOXN3 KCNIP3 PSMB10 COG2 PMP22 KLHL24 NOP2

Column: cm9-136-2712-s001.xlsx-Sheet1-PLEK
Genes (27): FDX1 TP53INP2 LPIN1 IGFBP4 HMGA1 PSMA2 BTG2 ERBB2 CROT CDK2 CPE G3BP2 PPP4R2 RHOF MXD1 FAS LAD1 CUL1 IL13RA1 ACHE CCNO SCARB1 PAICS MRPL11 PMM1 PTRH2 GMPS

Column: cm9-136-2712-s001.xlsx-Sheet1-STAT5A
Genes (27): GPR3 SDHC TIMP2 COPA AXL NOL3 TUBB2B BMP1 XRCC3 MPZL2 SS18 DNAJA1 EIF3D ONECUT1 ARHGAP29 TPD52L1 NHP2 PDHA1 CDR2 RHOH SLC25A1 STAG1 RRP9 PIM1 CDH13 ACOX1 FXN

Column: cm9-136-2712-s001.xlsx-Sheet1-DENND5A
Genes (27): EEF1E1 NOD1 MRPS12 DAP3 RFC4 CDC6 LUC7L3 MMP2 SAMM50 MMP8 TRAIP CXCL14 MEFV LRP1 GRID2 SDC2 IGSF6 RASAL2 GART CLNS1A NQO1 CLDN3 RAP1GDS1 IFI30 TBC1D30 CCND3 ANKH

Column: cm9-136-2712-s001.xlsx-Sheet1-CCND1
Genes (27): SLC25A38 DPYD LTA4H CCNB2 SEC14L2 CASP6 CBR4 ARL4A F2R PVR SCUBE2 FCER1G AGRN ITGA2 PRNP PRMT5 CA2 GM2A MYO1E TCL1A TRIM28 CFH HPRT1 COX10 CEL ICAM5 PPM1D

Column: cm9-136-2712-s001.xlsx-Sheet1-DDX58
Genes (27): NME1 PLAG1 SNCG TAPBP CCL24 ENDOD1 TENT5C IL13 CXCL10 RBSN PIF1 PGD SDF2L1 RHOT1 CDC20 PSEN2 RPS12 CLN6 DOCK2 TACR3 CUL5 VHL NEFH VWF FLNA BLVRA RSL1D1

Column: cm9-136-2712-s001.xlsx-Sheet1-SPHK1
Genes (27): PDCD4 IL6ST TAP1 FOXO3 SERINC1 ACAA1 FKBP2 SRSF2 DAPK2 EPS8L2 PDE4B MFAP5 HR ABCC3 GPRC5B PKP1 FBXO34 AMD1 TXN MYH9 HNRNPC PAK1 ANXA5 RASA2 SNX14 SLC25A28 DDX39A

Column: cm9-136-2712-s001.xlsx-Sheet1-CD80
Genes (27): TM4SF1 RDH11 GINS2 XPO1 IRS4 CTSV IRF6 PTPN1 PTHLH COQ9 PAM CD209 HNRNPU SCARB1 BACH1 RABGAP1L FDXR NEDD9 DARS1 MARCKS BMPR1B SMOX ACADSB PDGFB COPS5 LCP2 LSP1

Column: cm9-136-2712-s001.xlsx-Sheet1-TNFAIP8
Genes (27): SLC6A8 TRIM29 TGFBR3 IRF7 APLP2 CXCR4 MALL GPX4 PDPN IL10RA LDHB GCA SMC1A CAPN5 HNRNPD PBK NR3C1 XRCC6 TTPA IL12B B3GALT6 WIZ BLCAP VCAM1 TNFAIP3 RDH11 NCOR2

Column: cm9-136-2712-s001.xlsx-Sheet1-CCNL1
Genes (27): MAP6 IRF7 SOD1 PMS2 EPHA5 ORC5 HES6 SSPN SLC2A5 SFRP4 MKNK2 MLLT11 EHD1 ETF1 STRN ACTN4 MRPS30 UNC13B SLC25A3 PKP2 CCK ACVR2A RHOD DHX16 ENO2 AQP3 REEP1

Column: cm9-136-2712-s001.xlsx-Sheet1-FUT4
Genes (25): TNFSF10 CXCR3 SRPX MRPL9 EIF4A2 SOX10 ATP1B1 MET ACTG2 GCNT2 NUP93 PRSS3 CD82 PTCD3 LGALS1 SAP30 TRIM58 PKD2 INPP5F ST6GAL1 CCNA1 ABCB6 GCLC ASF1A LAMC2

Column: cm9-136-2712-s001.xlsx-Sheet1-CCRL2
Genes (25): KATNA1 PRKCB ATP2A2 COL4A2 RGS4 PPIF CLIP2 LMO2 EFNA1 TCEA1 SPRED2 EXOSC8 MTHFD2 LARGE1 NEGR1 SH2B1 SNN BDH2 GUCY2D DCN POLE3 PIGR MAN1A1 RACK1 PHLDB1

Column: cm9-136-2712-s001.xlsx-Sheet1-SPSB1
Genes (25): CDC42 DHRS3 GMPPA POLD2 SLC2A8 AVPR1A GLRX CDH6 IGFBP1 SLC31A2 PICALM ST14 CACNG1 HNRNPD NF1 VWA5A SLC25A12 SELL MLH1 CXCL9 MAP2K3 MYBPC3 CDKN1A ENPP2 CSRP1

Column: cm9-136-2712-s001.xlsx-Sheet1-TSC22D1
Genes (24): PTPN6 POLA2 NCOA4 FDFT1 ITIH4 PSMB8 NUP107 ACKR3 ITGA7 H2AZ1 BPNT1 SERPINC1 PLXNB1 TCHH PIK3R5 NDC80 ADAM23 SPHK2 IRF4 FZD5 TIMM50 SAT1 HSPD1 HSPB8

Column: cm9-136-2712-s001.xlsx-Sheet1-B4GALT5
Genes (24): AIFM1 GAB2 NCF4 MRPL34 NT5E PRKAR2B TLK1 CDCP1 ITGA5 PROS1 IGFBP2 HDAC3 HIRA ANG SPTAN1 SERPINC1 AIMP2 PLCG1 NFKB1 PAM F13A1 SYTL2 ORC2 GDE1

Column: cm9-136-2712-s001.xlsx-Sheet1-SIK1
Genes (24): UBE2D1 TPST1 ISCA1 HIF1A RORA CCNK DPYSL3 RPS6KA2 SGMS2 TP53 GPR87 TAOK2 SLC6A9 MCM4 ANG NRP1 BATF2 UNC119 SORBS3 TGFBI KCNH2 CCNG2 CAPN9 NOP56

Column: cm9-136-2712-s001.xlsx-Sheet1-CLCF1
Genes (24): SYNCRIP PRDX3 COCH MARCO MRPL35 TFRC SOX9 NNT DCN HSPA4L TBCD LEAP2 TCF7L1 PPP1R15A HLA-B APOBEC3F PC RHBDF2 GAL3ST1 KLF10 LIF PPIB CERCAM PPP1R15B

Column: cm9-136-2712-s001.xlsx-Sheet1-NFE2L2
Genes (24): ALDH7A1 LATS2 CAPZB MRPS18B NRTN TGM2 USO1 CD14 GATA3 SCD CSF1 SIAH2 HES1 TGFB2 CCR1 TLE3 IDH1 ARHGEF12 NUDT15 HMGA1 MDH2 NFS1 TFPI2 JUP

Column: cm9-136-2712-s001.xlsx-Sheet1-FOSB
Genes (24): IKBKG GNAO1 SGCG SERPINA1 DUSP5 PPP2R5B PSIP1 DOCK2 EPRS1 EIF2AK2 F2RL2 SMPX NT5E PLAC8 PGRMC1 NFKBIB TGFA MBL2 FKBP5 NUCLEOLIN HSPA9 ABCA1 IRF5 ADGRL4

Column: cm9-136-2712-s001.xlsx-Sheet1-PER1
Genes (24): DEGS1 CASP3 UNG LYPD3 UCK2 KPNA2 C3 ISCU COX7B CTTN TNNC1 SLC2A1 DDX39A ZNF277 SLAMF7 IDH1 ROS1 DSC3 ITGB3 CYP17A1 RAD23B MRPL15 FBP1 STC2

Column: cm9-136-2712-s001.xlsx-Sheet1-NFAT5
Genes (24): USP16 CFD TPD52 CA2 HMGCS2 EPB41L3 GTF2H1 LDHB MRPS15 ISOC1 HSP90AB1 MARCHF2 PDLIM4 TPST2 SNRPB MYLK ATP2C1 ACTB PYGL E2F2 ARPP19 SMC4 AMFR PNMT

Column: cm9-136-2712-s001.xlsx-Sheet1-ATP2B1
Genes (24): TNNI1 RPA1 EGF ALDH3A2 ARFGEF1 NDP NDUFV3 TUBG1 RB1 SERTAD1 UCP2 P2RY14 PHKG1 TOMM70 CTHRC1 COX8A CP RPL34 NADSYN1 IFITM3 PCSK1N AKT1 SYNPO CDKN1B

Column: cm9-136-2712-s001.xlsx-Sheet1-IL12B
Genes (24): BTG2 STAT3 FGF13 TUBA4A ARG2 NDST3 MX1 SYNJ1 PPP2R2C BAG1 UMPS INHBB HMGN2 SRPK1 TCIRG1 ECM2 MTHFD2 CD9 FUCA1 RIPK2 PSEN1 DHRS7B HSP90B1 MYH9

Column: cm9-136-2712-s001.xlsx-Sheet1-IL6ST
Genes (24): PPP2CB MSR1 ERO1A CDKN1C LIPA MIGA2 ISCU RXRA ABLIM1 CRLF1 FN3K BHLHE40 IKBKB NCOA3 WEE1 IDH2 SRSF10 MAD2L1 PLVAP IFNG HUWE1 HNF4A LMNB1 HRAS

Column: cm9-136-2712-s001.xlsx-Sheet1-SLC16A6
Genes (24): HLA-A GCNT1 GSR NR6A1 REG1A AREG SNRPD1 MGLL ABCG2 COL6A1 PSMC4 SORD PTGIS APP ABI1 MMP9 PCSK9 CALB2 DHX15 PRDX4 ADAM17 POLR2F PTPRE GRHPR

Column: cm9-136-2712-s001.xlsx-Sheet1-ABCA1
Genes (24): SOCS5 MDK NQO2 AVL9 FASN TNFRSF11B ABCB1 PITPNB F2R PCK1 DAAM1 MAPRE3 MCM4 PHF5A ACTC1 ROCK1 ITSN1 IL15 TPBG CCL25 DGKG IL6 RNF144B CASP8AP2

Column: cm9-136-2712-s001.xlsx-Sheet1-HES1
Genes (24): RSAD2 SMARCC1 IRF8 ALDH3B1 RPS5 INHA AGPAT4 OCEL1 GZMA CEP192 RNH1 PCDH7 TGFBI CLCA2 ADAMDEC1 DHCR7 EPRS1 MCM7 NDUFC2 CHPT1 PEMT GNG2 PKD1 FASTKD4

Column: cm9-136-2712-s001.xlsx-Sheet1-BCL6
Genes (24): SH3BGR SPHK1 GAS1 SRD5A1 HSPA5 TAP2 PTGER3 IRF8 BUB1 IFNAR2 MYBBP1A CGRRF1 CCT7 CCDC28A GALK2 HKDC1 SLC12A2 MRPS22 SHMT1 ME1 ADRA2C CDK8 ACO2 RREB1

Column: cm9-136-2712-s001.xlsx-Sheet1-IRS2
Genes (24): TUBG1 GUCY1B1 CSRNP2 POR NDST2 HDGF CTH PRPS1 GMFB FYB1 MAP7 GMPS RABEP1 ELOVL5 BARD1 CMBL CD74 EIF4G3 PRSS2 LONP1 NOTCH1 IL18RAP NOTCH2 GEMIN4

Column: cm9-136-2712-s001.xlsx-Sheet1-SLC2A3
Genes (24): ATP6V0E1 DYNLT3 ABI1 NMT1 RAPGEF6 UBC TSC2 TNPO2 SCG3 ACP5 RTP4 DIAPH3 NEDD4L AHCY KIF2A CADM1 AMIGO1 HTR1B IL7R RPS6 MTHFD2L KLF4 ACVR1B PLEKHG2

Column: cm9-136-2712-s001.xlsx-Sheet1-CEBPD
Genes (24): SMAD3 PPP4C PTGES3 CD276 CACNA1H TGFB1 ABLIM1 NUP153 TPBG CASP4 CCL7 ATP5PO RBM4 SLC10A3 BMP2 FGF16 PHYH ADIPOR2 PRAF2 RICTOR SNRPB2 PPIF RAF1 OXTR

Column: cm9-136-2712-s001.xlsx-Sheet1-IL23A
Genes (24): PSMC4 XPNPEP1 BPGM CCL5 SOX3 SCG2 PRDX3 GSTO1 BCL2L11 FAS MAP3K20 CHST2 TENM2 ANKZF1 PSMC3IP SNX10 IL2RB FDPS GAMT F10 MPC1 GPX2 NUFIP1 ALDH6A1

Column: cm9-136-2712-s001.xlsx-Sheet1-SMAD3
Genes (24): CDKAL1 ITGB3 DBT HSPA8 KRT17 BRCA1 CIRSR SLC24A3 XRCC6 IL6 CDC20 CTSH CXCL6 CAMK2B CDC25A TAT METTL3 DYNC1H1 TWSG1 NLGN3 ENG SAP30 OGFR GPI

Column: cm9-136-2712-s001.xlsx-Sheet1-TAP1
Genes (24): AFG3L2 PNN G3BP1 GFPT2 SHOX2 PLK4 F8 TM7SF3 ARL4A MMP1 SLC6A6 TUFM EPHB3 RBCK1 RAB17 RBM5 FSCN1 CDC42SE2 KIF1B PDAP1 NDUFS3 FGR SKAP2 MARCHF6

Column: cm9-136-2712-s001.xlsx-Sheet1-MSC
Genes (23): PLAGL1 ARHGEF7 IL18RAP SELE TNFAIP3 RRAS SGK1 SRI MAST4 PLAU NKIRAS1 COX6C GADD45B JUP HUS1 ELF3 RRP9 STARD4 HSD17B10 MAP3K1 HTRA2 ZBTB16 APOA4

Column: cm9-136-2712-s001.xlsx-Sheet1-IFIH1
Genes (24): DMD CASP7 MRPL3 CAP1 APP LYSMD2 BUB1 GNG11 RIBC2 CAPG RBBP7 LDHC RAB34 IGSF3 ST14 IL6 KCNK5 APLP1 CDC45 RPE ACP1 NOD2 DYNLL2 PTPN14

Column: cm9-136-2712-s001.xlsx-Sheet1-IL15RA
Genes (24): TSPYL2 NCOR2 CSF2RB ELF1 ARPC5L APLNR PRDX3 MBL2 PDS5B CIDEA MEIS1 TYMS B4GALT4 CXCL13 AKAP12 SKIL CAP2 PTCD2 EXOC4 BTRC C5AR1 AKAP10 PLPP1 MYO1E

Column: cm9-136-2712-s001.xlsx-Sheet1-TNIP2
Genes (24): ERAP2 HNRNPU BIN1 NOP56 EMP3 DEPDC1 ILF2 ITGB4 ST3GAL5 UQCRQ GPI MOCS2 SLC3A2 TES SPRY4 CAPG ACTA1 MAP3K1 TGFB2 RPS6KA2 MGST3 MXRA5 PGLS NGB

Column: cm9-136-2712-s001.xlsx-Sheet1-BCL3
Genes (24): ISG20L2 ENPEP EIF2S2 VCPIP1 EIF5A PEX14 CBL CLEC5A VDAC3 TIAL1 SCN9A NOTCH2 MXD3 HTRA2 NMU SLC66A2 FOXC2 RRAGD SRSF2 KIF5A C1R S100A4 SOD3 ASB7

Column: cm9-136-2712-s001.xlsx-Sheet1-PANX1
Genes (24): TACR3 LDLRAP1 HSD17B2 CXCR4 IL6ST PPP1R8 CD9 SHE HSPA1A CASP3 MYO15A GLS2 FOXO4 IMPDH2 RPS3A LALBA NTM IER3 BCL6 BCKDHA TH SDCBP RFC1 MT2A

Column: cm9-136-2712-s001.xlsx-Sheet1-FJX1
Genes (24): ALDH9A1 ANGPTL3 COX6A1 SYNGR1 COL5A1 NUP98 EFS RNASEH2A GALNT1 LRPPRC NIN RAF1 CCND3 SLC4A4 CMKLR1 ENO2 ATP2A2 SF3B3 SLC5A5 LRP10 PDCD2L VAV2 PDLIM5 GSPT1

Column: cm9-136-2712-s001.xlsx-Sheet1-EDN1
Genes (24): PRMT2 MEP1A ST8SIA4 CHST8 PC SH3BP5 CDKN2A KRT5 FAS DLD RHOT2 NOP16 NEK7 AKT3 DNAJB9 CCND3 GGA2 NOTCH4 IKZF1 PFKM NFKBIA RETSAT EWSR1 GPC1

Column: cm9-136-2712-s001.xlsx-Sheet1-EIF1
Genes (24): BDNF SORBS2 LRIG1 HDLBP SELENOS ADRA2B KIF5B PDLIM5 TMT1B TST MAP4K3 SRSF7 ARL2BP HMBS ALDH3B1 MERTK NHLH2 WDR33 COL6A2 ZNF112 SYMPK AK2 CCL13 ECH1

Column: cm9-136-2712-s001.xlsx-Sheet1-BMP2
Genes (24): CYP2E1 RHOT2 ENDOD1 GNL3 RPL3L TFAP2B ST8SIA4 DTNA CIT THSD4 BAIAP2 TOP2A RIT1 HACL2 MYCN CDC42EP1 SWAP70 CEBPB LTA GCLC ANGPT1 MTF2 ADAM12 STX4

Column: cm9-136-2712-s001.xlsx-Sheet1-DUSP4
Genes (24): VPS50 E2F4 LY75 EXOSC7 NCAN BCAT1 PIK3R5 SKAP2 PECAM1 KIFC3 FKBP4 RETSAT SLC39A8 CKB UBQLN1 CLIC3 BAX FCER1G P4HA2 XCL1 HNF4A ING3 VCL PVR

Column: cm9-136-2712-s001.xlsx-Sheet1-PDLIM5
Genes (24): CXCL12 BCL3 MRPL23 STAB1 MTRF1 SPARC TAPBP HTATIP2 SOD1 IL2RB NDUFB7 PECAM1 MADCAM1 ATOH8 IRAG2 NXT1 RABGAP1L LGALS3 LTF CLIP1 JPT1 CD80 STIP1 TGM2

Column: cm9-136-2712-s001.xlsx-Sheet1-ICOSLG
Genes (24): ATP4A DAPP1 SLC1A5 PURA RAD23B DUSP2 STK38L NAV2 SLC7A11 GLUD1 MED24 SPDEF POP7 CCSER2 ETS1 VAMP5 H1-2 ITGA9 NOS2 PDGFRB IRF1 SLC19A1 TNFAIP3 TGM2

Column: cm9-136-2712-s001.xlsx-Sheet1-GFPT2
Genes (24): SUPV3L1 RPS10 HOXB9 CDH13 DNTTIP2 MEIS2 IL18BP RRP12 ARPP21 IRF8 AK3 ABCB8 SLN PNP RPL9 YWHAE SNAP91 PTPN6 SYNCRIP SLIT2 KHNYN ICAM4 CD86 ABCF2

Column: cm9-136-2712-s001.xlsx-Sheet1-KLF2
Genes (24): RAPGEF5 NOTCH2 PHB1 SLC66A3 BCAT1 WWTR1 TRO AGER PAFAH1B1 NINJ1 ITIH1 SELENBP1 XYLT2 ATP2B4 MXD4 MBOAT2 ADCY1 ZNFX1 NFYC EIF2S1 SERPINB2 GRPEL1 P2RX4 EVI5

Column: cm9-136-2712-s001.xlsx-Sheet1-TNC
Genes (24): CEP72 SEC61A1 DHCR7 ARTN TLX1 TFPI2 WRN ST6GALNAC2 DDX21 IL9 LYAR FOSL2 TNFRSF1B COLGALT1 ETV4 AP4B1 PDP1 POR ARID5B CLDN5 ABI1 ATP6V0A1 CD36 ATP5MC1

Column: cm9-136-2712-s001.xlsx-Sheet1-SERPINB8
Genes (24): PPIA CAST CD86 ADCY9 GPX7 APOL6 PIK3CG MICB PAN2 IL27RA HMOX1 SULT2B1 EFHD1 ACSM1 PFKL CYC1 ALDH6A1 CX3CL1 UCP2 CSNK1D MPZL1 H2AZ2 ADD3 GPNMB

Column: cm9-136-2712-s001.xlsx-Sheet1-MXD1
Genes (22): S100A13 TGFB3 APOD SLC28A2 CHST4 WASL PABPC1 DYNLT3 DYRK3 AKAP1 ODF2 UQCR11 ITIH1 P2RY4 OAT TYR SPC24 TPH1 RAD9A CCT6A WIPF1 STAT4
